Paper: PMC6023919
Source: Rummagene, which extracts columns of genes from supplementary tables. Genes are given as human symbols even where the study used another organism, and not in the table's order.

Column: 41419_2018_769_MOESM5_ESM.xlsx-Tab_S5-Table_S5_Differentially_enriched_depleted_mRNAs_and_lncRNAs_in_the_RISC_of_DM1_compared_to_control_biopsies_adjusted_p_value_0_1
Caption: CTR for adjusted p-values of ≤0.05 and 0.10, respectively (Fig. 1c and Supplementary Table **S5**)  Table S5
Genes (97): ACTC1, ACTN3, ALDOA, ASB2, ATP11B, ATP2A1, BEX2, CALM2, CD44, CDKN1A, CFAP46, CFH, CIMIP2B, COL19A1, COL21A1, COL24A1, CSPG4, DDAH1, DUSP3, EDA2R, EEF2K, EFCAB7, EGR3, ENO3, ENPEP, ERBB3, ERRFI1, FHOD1, FLRT2, FSD1L, FST, GAPDH, GDNF, GPD1, GPRC5A, GPSM2, GREB1L, GREM2, HBA2, HS6ST2, IRF2BPL, KCNA1, KCNJ16, KCNK1, LDHB, LRP1B, MFAP3L, MINAR1, MYBPC2, MYBPH, MYH1, MYH15, MYL11, MYLK2, MYORG, NABP1, NANOS1, NES, NPNT, OSTN, P3H2, PANX1, PCBP1, PCTP, PDE11A, PDLIM7, PEBP4, PEG10, PELI1, PGR, PLAG1, PMEPA1, PPFIA4, PREPL, PRUNE2, RCAN3, RCBTB1, RFC5, SCG2, SERPINE1, SESN3, SH3BGR, SLC1A4, SLC22A3, SLC35F1, SLC7A1, SPX, SRGAP2, SRPRA, ST8SIA2, TBC1D1, TNFRSF12A, TSPAN13, WDR47, WEE1, ZNF273, ZNF385D
